Source: Rummagene, which extracts columns of genes from supplementary tables. Genes are given as human symbols even where the study used another organism, and not in the table's order.

Genes (9): CD14 CD8A CD19 CD4 CCR6 IL7R CXCR3 CCR7 CD28
Column: CPT-111-1121-s006.docx-0-Marker
Caption: Leukocytes were stained with fluorochrome labelled antibodies at 4°C for 30 minutes, see Table **S1**  Table S1  Click here for additional data file

Paper: PMC9314635
